Paper: PMC3908556
Source: Rummagene, which extracts columns of genes from supplementary tables. Genes are given as human symbols even where the study used another organism, and not in the table's order.

Column: gim2012130x2.xls-Sheet1-Unnamed_10
Caption: **Table S1**  Click here for additional data file
Genes (5): CHRNA1, JCAD, MAP3K20, MOCS2, SAP130
